Gene lists read by software from the paper's tables and supplementary files (Rummagene). Names were converted to human gene symbols, whatever the organism studied; row order is not kept.

Genes (225): ACOXL, ADH1B, AGT, AHR, ALPK2, ANAPC10, APOB, APOC2, ARHGAP27, ARIH2, ASB2, ATP11A, ATP5MC1, ATP6V1G3, BCL2L11, BEAN1, BEND3, BLK, C17orf58, CABCOCO1, CACNA2D2, CAMKMT, CARD11, CARMIL1, CARMIL2, CBLL2, CCN4, CCR4, CCR7, CD226, CD247, CDC42SE2, CDKN2B, CEBPG, CHORDC1, CHRDL1, CHSY3, CLC, CNN2, COBLL1, COG6, CRIPTO3, CRTC1, CSDC2, CWF19L2, CYP1B1, CYSLTR1, DHX36, DOCK3, DPYD, EBPL, EMSY, ERMP1, ETS1, EXD2, FAM13A, FAM240C, FGF16, FHL1, FHL3, FLI1, FNDC1, FOSL1, FOXK2, FOXO1, FOXP3, FPR3, FTO, FUBP1, FURIN, GALNT2, GATA2, GATAD1, GGNBP2, GMNN, GNA12, GNGT2, GNPDA1, GPR183, GRINA, GRK4, GSDMB, GYPE, H6PD, HBS1L, HEMK1, HHEX, HIBADH, HMGN4, HNRNPK, HSD17B10, HSD17B12, HTR4, HTRA1, HUWE1, ICE2, ICOSLG, ID2, IFITM2, IKZF1, IKZF2, IL13RA1, IL1R2, IL2, IL2RA, IL2RB, IL4R, ILRUN, INPP5D, IP6K3, ITGB6, ITGB8, ITM2A, ITPRIPL1, JAK1, JAK2, JAZF1, JPH2, KIF7, KLF2, KLF3, KLF8, LMAN2L, LPP, LRRC32, MACC1, MAML3, MAMSTR, MAP7D1, MC4R, MSANTD1, MTCH2, MYC, NDFIP1, NEBL, NEK9, NFKB2, NLRC5, NME7, NRXN3, PBDC1, PCDH9, PHC2, PIGX, PINX1, PITX2, PLB1, PLD1, PODXL, PPARG, PPP2R3C, PRG3, PRKCB, PTGFR, PTPN11, RAB8A, RABEP1, RAD54L2, RBBP8, RBM17, RBM6, RCBTB1, RERE, RFLNA, RIC1, RIN3, RMC1, RMI2, RNF123, RORA, RPH3A, RPN1, RPS10-NUDT3, RUNX1, RUNX3, SCAP, SCMH1, SEMA3F, SEPTIN2, SH2B1, SH3YL1, SHROOM3, SIPA1, SLC12A2, SLC17A1, SLC22A1, SLC25A46, SLC38A3, SLC39A8, SLC4A7, SMAD3, SMARCE1, SPRED2, SPTA1, ST6GAL2, STAT6, STEAP1B, STIP1, SULT1A2, SYTL4, TBKBP1, TBL1X, TCF7, TCP11, TKTL1, TM6SF2, TMC6, TMEM131, TNFRSF10C, TNFRSF8, TNFSF8, TOMM40, TPRG1, TRAF3, TRIM38, UBAC2, UQCC2, VWDE, ZBTB10, ZBTB38, ZC3HAV1, ZFP90, ZNF234, ZSCAN26, ZXDA
Column: mmc7.xlsx-Table_S6F-Unnamed_5

Genes (203): A3GALT2, ABCB5, ADD1, ADH1B, AGT, AHR, AMZ1, ANAPC10, APOB, APOC1, ARHGAP27, ARHGEF26, ARID5A, ARMS2, ASB2, ATP11A, BATF, BCL2L11, BEAN1, BEND3, BLK, BLTP3A, BTN3A2, C17orf58, CABCOCO1, CACNA2D2, CAMKMT, CARD11, CARMIL2, CCN4, CCR7, CD226, CD247, CDK6, CEACAM16, CETP, CHP2, CHRDL1, CHSY3, CLC, CNN2, COBLL1, COG6, CRIPTO3, CRTC1, CTPS1, CWF19L2, CYSLTR1, DNAJB4, DNMT3L, DOCK3, DPYD, EMSY, EXD2, FAM13A, FARP2, FGF16, FHL1, FHL3, FLI1, FNDC1, FOSL1, FOXK2, FOXO1, FOXP3, FPR3, FTO, FURIN, GALNT2, GGNBP2, GLB1, GNA12, GNPDA1, GYPA, H1-6, H6PD, HBS1L, HIBADH, HINT1, HSD17B10, HSD17B12, HTR4, HUWE1, IFITM2, IGF2BP1, IKZF1, IKZF2, IKZF3, IL13RA1, IL2, IL2RA, IL2RB, IL4R, ILRUN, INPP5D, IP6K2, IP6K3, IQCF6, ITGB8, ITM2A, JAK1, JAK2, JAZF1, JPH2, KIF11, KIF7, KLF2, KLF3, KLF8, KPNA3, LMAN2L, LPP, MAML3, MAMSTR, MAP4K4, MAP7D1, MC4R, MLN, MSANTD1, MST1R, MTCH2, NAALAD2, NDFIP1, NFKB2, NFKBIA, NME7, NPEPPS, NRROS, NRXN3, OR4A5, PBDC1, PCDH9, PDCD1, PHB1, PITX2, PLB1, PLD1, PODXL, PPARG, PRG3, PTPN11, PTPRC, RABEP1, RBBP8, RBM6, RERE, RIC1, RIN3, RIPOR2, RMC1, RMI1, RMI2, RORA, RPH3A, RPN1, RPS10, RUNX1, RUNX3, SCAP, SCUBE3, SEMA3F, SGF29, SH2B1, SHROOM3, SIPA1, SLC12A2, SLC17A1, SLC38A3, SLC39A8, SLC4A7, SLC7A10, SMAD3, SMARCE1, SOX7, SPATC1, SPRED2, SPTA1, ST6GAL2, STAT6, STIP1, SYTL4, TBL1X, TCF7, TEF, TKTL1, TM6SF2, TMC6, TMEM106B, TMEM131, TMEM232, TNFRSF10C, TNFRSF8, TNFSF8, TRAF3, UBAC2, ZBTB10, ZBTB38, ZC3HAV1, ZFP90, ZKSCAN3, ZNF112, ZNF664-RFLNA, ZXDA
Column: mmc7.xlsx-Table_S6F-Unnamed_6

Genes (67): ACE, ADRA2A, ADRB1, CACNA1C, CACNA1D, CACNA1H, CASP3, CHRNA4, DGAT1, E2F3, EDNRA, ESR1, ESR2, F10, F11, F2, F5, F8, FAAH, FDFT1, GCK, GIPR, GLP1R, GPD2, GRIN2A, GRIN2B, GUCY1A1, GUCY1B1, HMGCR, HTR2A, IL2RB, IL4R, IL5RA, INSR, ITGA4, KCNB1, KCND3, KCNH2, KCNJ11, KCNJ5, LPA, MAP3K5, MTNR1B, NDUFA12, NDUFS2, NDUFS4, NPC1L1, NR3C1, NR3C2, PCSK9, PDE10A, PDE3A, PDE3B, PDE4B, PDE8B, PLG, PPARG, SCN10A, SCN1A, SCN2A, SCN5A, SLC5A1, TGFB1, THRB, VDR, VEGFA, VKORC1
Column: mmc8.xlsx-Table_S7-Unnamed_2

Paper: PMC12461582
